Paper: PMC11915006
Gene lists read by software from the paper's tables and supplementary files (Rummagene). Names were converted to human gene symbols, whatever the organism studied; row order is not kept.

Column: mmc1.pdf-5-STK110_5_PIK3CD
Genes (26): ACACA ACACB ADIPOQ ADIPOR1 ADRA1B AKT2 CCNA1 CCNA2 CDKN1A CPT1A CPT1B EIF4EBP1 ELAVL1 HMGCR LIPE PIK3C3 PIK3CA PIK3R3 PPARGC1B PRKAA1 PRKAA2 PRKAB1 PRKAB2 PRKAG3 RPTOR SLC2A4

Column: mmc1.pdf-7-PIK3CD0_0_PPARGC1B
Genes (6): ADIPOR2 CAB39 CCNA2 CPT1A PIK3R1 PRKAA1

Column: mmc1.pdf-8-SLC2A4
Genes (6): ADRA1A GYS2 PLCB1 PRKACB PRKAG1 PRKAG3
